Source: Rummagene, which extracts columns of genes from supplementary tables. Genes are given as human symbols even where the study used another organism, and not in the table's order.

Genes (12): CD44 CD47 CD81 CHI3L1 HSPA1A IGFBP2 ITGA5 ITGB1 PTK2 RAB3A STAT3 TSG101
Column: 41419_2026_8430_MOESM5_ESM.docx-0-Antibodies

Genes (104): ACTB ALB ARGLU1 BCLAF1 CHTOP CNTLN DCD DSG1 DSP GAPDH H1-10 H1-2 H1-3 H1-5 H2BC1 H4C1 HMGA1 HMGN1 HMGN2 HMGN4 HRNR KPLCE KPRP KRT1 KRT10 KRT14 KRT16 KRT2 KRT5 KRT6A KRT77 KRT78 KRT9 LMNA LORICRIN LUC7L2 MAGED2 MAP2 MAP4 MRPS15 MYBBP1A MYH10 MYH9 MYL12B MYL6 MYO1C NOL12 NOL7 OSBPL11 PIGR PKP1 RPL10 RPL11 RPL13 RPL17 RPL18A RPL19 RPL23 RPL23A RPL24 RPL26 RPL27A RPL28 RPL29 RPL31 RPL32 RPL34 RPL35 RPL36A RPL37A RPL7A RPL9 RPS11 RPS13 RPS14 RPS15 RPS16 RPS17 RPS18 RPS19 RPS2 RPS25 RPS26 RPS29 RPS3A RPS4X RPS4Y1 RPS6 RPS7 RPS8 RPS9 SDAD1 SLK SNRNP27 TGM3 THRAP3 TPM2 TPM4 TUBA1B UBE4B UTP3 VIM ZC2HC1A ZFP91
Column: 41419_2026_8430_MOESM6_ESM.xlsx-IgG-Gene_Name

Genes (102): ACTB ALB ARGLU1 BCLAF1 CHTOP CNTLN DCD DSG1 DSP GAPDH H1-10 H1-2 H1-3 H1-5 H2BC1 HMGA1 HMGN1 HMGN2 HMGN4 HRNR KPLCE KPRP KRT1 KRT10 KRT14 KRT16 KRT2 KRT5 KRT6A KRT77 KRT78 KRT9 LMNA LORICRIN LUC7L2 MAGED2 MAP2 MAP4 MRPS15 MYBBP1A MYH10 MYH9 MYL12B MYL6 MYO1C NOL12 NOL7 OSBPL11 PIGR PKP1 RPL10 RPL11 RPL13 RPL17 RPL18A RPL19 RPL23 RPL23A RPL24 RPL26 RPL27A RPL28 RPL29 RPL31 RPL32 RPL34 RPL35 RPL36A RPL37A RPL7A RPS11 RPS13 RPS14 RPS15 RPS16 RPS17 RPS18 RPS19 RPS2 RPS25 RPS26 RPS29 RPS3A RPS4X RPS4Y1 RPS6 RPS7 RPS8 RPS9 SDAD1 SLK SNRNP27 TGM3 THRAP3 TPM2 TPM4 TUBA1B UBE4B UTP3 VIM ZC2HC1A ZFP91
Column: 41419_2026_8430_MOESM6_ESM.xlsx-IgG-Gene_Symbol

Paper: PMC12876975
